Gene lists read by software from the paper's tables and supplementary files (Rummagene). Names were converted to human gene symbols, whatever the organism studied; row order is not kept.

Genes (393): AAR2, ABCA5, ABCE1, ABI3, ABRAXAS2, ACBD7, ACKR1, ACO2, ACP1, AFTPH, AKIRIN1, ANKRD10, ANKRD49, AP5M1, ARHGAP25, ARID1B, ARL8B, ARPC2, ARPC3, ARPC4-TTLL3, ASAP2, ASB3, ASCC1, ATG101, ATG4C, ATG9A, ATP5F1B, ATP5MC3, ATP5PB, BBIP1, BCAP29, BCAS2, BCL9L, BLTP2, BMS1, BNIP2, BOLA2-SMG1P6, BRF2, C3orf62, CAD, CARD8, CASD1, CBX5, CCDC66, CCDC91, CCNK, CCNY, CCPG1, CCT4, CD37, CD3D, CDC23, CDC42EP4, CDK17, CELSR2, CENPS, CEP43, CERS2, CETP, CGGBP1, CHERP, CHMP4A, CIRSR, CISD1, CKS1B, CLEC2D, CLIC2, CLK1, CMSS1, CNNM3, COA7, CORO1A, COX7A1, CPSF3, CSNK2A1, CSTF1, CTU1, CWF19L1, CYC1, DAP3, DCUN1D5, DDN, DDX19A, DDX21, DHRS13, DHX9, DIABLO, DKC1, DNAAF10, DNAJC11, DNAJC14, DPY19L4, DTD2, DYNLRB1, EBNA1BP2, EID1, EIF1B, EIF4A3, EIF4G1, EMC1, EMC6, EMCN, ENTREP3, ERCC5, ERGIC2, EXOSC3, FADD, FAM167B, FAM76A, FASN, FBXL14, FBXL15, FBXW8, FCHO2, FGFR1OP2, FITM1, FLI1, FOXP1, FRAT2, FTH1, GABPA, GANAB, GARIN2, GART, GATAD2B, GET4, GIMAP1, GIMAP6, GIMAP7, GLMP, GMFG, GNAS, GNG10, GNL3L, GPN1, GTF2I, GTPBP10, GYPC, HDGF, HIC1, HIGD1B, HSPA8, HUWE1, HYOU1, IER3IP1, IFFO1, IFT80, IGF2R, ILF2, ILK, IMMT, IMPA1, INTS5, IPO8, IRAK1, ITGB3BP, ITM2B, ITPRIPL2, KANK3, KATNBL1, KHNYN, KIAA1143, KIFBP, KLRB1, KPNA2, KPNA6, KTI12, LAMP1, LAPTM4B, LOC102724023, LPAR6, LRFN3, LRRC42, LUC7L, LUC7L3, LYL1, LYSMD1, MAIP1, MAP2K5, MAPRE1, MAZ, MBNL1, MDH2, MED7, MFNG, MGAT2, MPHOSPH6, MRPL37, MRPL42, MRPL44, MRPL51, MRPL9, MRPS16, MRPS18A, MRPS18C, MRPS24, MSMO1, MT-ATP6, MT-CO1, MT-ND1, MT-ND2, MT-ND4, MT-ND5, MT-ND6, MTHFS, MTIF3, N4BP2L2, NAF1, NBAS, NCAPD2, NCOR2, NCR3, NDUFA5, NDUFA7, NDUFAB1, NDUFS4, NDUFV2, NGRN, NHP2, NICOL1, NOL11, NOLC1, NOMO2, NOMO3, NPHP3, NUDT16L1, ORMDL1, OST4, PARG, PCBP1, PCMTD1, PCNX3, PDF, PDIA6, PDXP, PEX10, PEX19, PGK1, PHB1, PHF11, PIBF1, PIGBOS1, PIGO, PIMREG, PJA1, PLVAP, PNISR, PNO1, POLD2, POLE3, POLR1B, POLR2A, POLR2L, POLR2M, PPP2CA, PPP4R2, PRKAA1, PRKDC, PRMT5, PRPF38A, PRPS1, PSMA2, PSMA6, PSMC1, PTPRF, PTPRK, PYCR1, PYURF, RAB2A, RAB32, RAB43, RAB5A, RAB5B, RAB5IF, RAE1, RALBP1, RAMP3, RAP1A, RASAL3, RASGEF1A, RASGRP2, RAVER1, RB1, RBM26, RBM27, RBM6, RBM8A, RBP5, RFX5, RGP1, RNASEH1, RNF138, RNF26, RNF31, RNF40, RNF41, RNF44, RPL41, RPS21, RRP1B, S1PR4, SAP130, SDHC, SEC24C, SELENOK, SENP3, SERF1B, SH2D3C, SHOC2, SIAH1, SLC25A5, SLC35A1, SMIM8, SMU1, SNAPIN, SNX16, SNX4, SPPL2A, SREK1, SREK1IP1, STAU1, STK24, STOML2, STX12, STXBP3, SUPV3L1, SUV39H2, SUZ12, TBP, TDRD3, TERF2, TFB2M, TIMM8A, TMBIM4, TMED7, TMEM106B, TMEM160, TMEM230, TMEM237, TMEM238, TMEM267, TMEM33, TMEM63B, TMTC3, TMX3, TOMM22, TOMM34, TOMM5, TP53RK, TPGS1, TRAF1, TRAP1, TRMT10A, TRMT10C, TSN, TUBA1C, TXNDC5, UBAP1, UBE3A, UBE4B, UBFD1, UBQLN4, UMPS, URI1, USP39, UTP14A, VAMP5, VDAC2, VGLL4, VPS51, WASHC4, WBP11, WDR3, WDR43, XIAP, XPO5, XRCC5, YME1L1, YWHAQ, ZBTB6, ZFAND5, ZFAND6, ZFAT, ZFPL1, ZFYVE16, ZNF174, ZNF224, ZNF432, ZNF624, ZNF668, ZNF687, ZNF771, ZNF83
Column: mmc3.xlsx-cor_result-gene

Paper: PMC10955307
